Paper: PMC11187871
Source: Rummagene, which extracts columns of genes from supplementary tables. Genes are given as human symbols even where the study used another organism, and not in the table's order.

Column: HBM-45-e26688-s006.docx-0-Myelination_Gene_Set
Genes (17): PLLP MBP MOG CLDN11 MAL NRG1 KLK6 OLIG2 MOBP CNP GAL3ST1 MAG OMG ILK PLP1 POU3F1 EIF2AK3

Column: HBM-45-e26688-s004.docx-0-Iron_Gene_Set
Genes (6): TFRC FTH1 FTL SLC40A1 SLC11A2 TF
